Paper: PMC8931218
Source: Rummagene, which extracts columns of genes from supplementary tables. Genes are given as human symbols even where the study used another organism, and not in the table's order.

Column: fonc-12-843345.nxml--Targets
Caption: profile and signs of action in four of the twenty OS patients included. ( **Table 2**)  Targeted delivery based on antibody as ligandsgp72gpPNMBCXCR4CD248LRRC15CD13VEGFCD11cCD166CD276
Genes (7): ALCAM, ANPEP, CD248, CD276, CXCR4, LRRC15, VEGFA
